Paper: PMC6398181
Gene lists read by software from the paper's tables and supplementary files (Rummagene). Names were converted to human gene symbols, whatever the organism studied; row order is not kept.

Column: oncotarget-10-982-s002.xlsx-Sheet1-Supplementary_Table_1_Details_of_genes_that_were_significantly_correlatd_with_survival_P_0_05
Genes (1883): CDSN, C19orf18, IL10, UST, DSN1, ISLR, MGARP, ASRGL1, FBXO10, RAE1, KLHDC8B, NIPSNAP1, POFUT3, FUT7, HDAC4, FKBP10, AGPAT5, ANKRD10, RGL4, CDC25B, PEX13, DCP1A, FYTTD1, FXR1, IGSF6, PPP2CB, ZHX1, SPAG8, NONO, NCDN, PTK6, HLA-DMB, MISO1, PLSCR3, DCTPP1, ACY1, CTSS, SLC25A12, SPA17, ADO, PPFIBP1, RCE1, SCAI, WASHC5, GPR55, CEP85L, MED11, PHLDA2, CLCN2, RILPL2, NAAA, CPSF4, PADI1, SCNN1B, CHRNA3, SNX15, GSPT2, KCNRG, RPL7L1, PRELID3A, CXCR3, ZBTB7C, SERINC2, ZNHIT6, IL15, ANGPT1, ZNF706, DRC12, LZTS1, BRD4, RAB26, GPR3, ACAP2, POMK, MRPS18B, GRB7, PLAAT5, PMM1, RIPOR2, CDC40, AAMP, CDC16, UGGT1, CERK, WWC2, DCLRE1B, HIC2, TJAP1, PRR11, EBI3, ITPK1, MSH6, NFATC1, MEPCE, SMAP1, HMGA1, SLC47A1, ZNF577, FAM131C, SMPD2, SPNS3, RIF1, ATAT1, DBI, PSMD2, PPIB, FAM110B, PRIM1, MYLK4, MAP3K15, TPPP3, UCHL1, ZNF695, SOX12, TAOK1, PPIL6, PRUNE1, CCDC57, OSBPL1A, CACNA2D3, GMFG, FAM20B, UBAP2, LRP2BP, MTRF1, SPTLC3, SHMT2, PDRG1, NCAM1, ALG13, PAMR1, MRPS16, DNER, UBE2V2, STX1A, MSX1, SOWAHC, HDGF, STX8, ZNF519, RNF7, CELF1, DPH2, SIGMAR1, SF3B6, CHAC2, PEG10, FAM86B1, PRKCH, GEMIN5, LRRC3, IRF8, MCM7, BYSL, CCL28, SNTN, IGSF1, GLYATL2, GPN1, SH3BP1, EIF2AK2, TPD52L2, KLF12, SF3B3, HSPD1, PPIAL4A, APOBR, MYL3, NR2F2, CYC1, HMGCS1, CCR5, ZNF518B, SORBS2, ARHGAP25, CENPL, NAP1L5, IFT27, LBX2, DHCR7, DDX21, AQP11, EIF2S2, ZFP64, UBE2T, TERF1, DHX57, SLC38A10, LRRC34, SIM2, RTCA, AVL9, KLRK1, TMOD2, DDA1, SPATA18, KLF2, LIAS, ASPRV1, ATP1A4, DNAJC9, MBOAT2, PTEN, DAXX, KLK14, CHI3L2, DBN1, UMPS, CCDC25, PHYKPL, CRABP2, UBASH3A, UBXN2B, PINX1, H4C1, SURF6, LTBP1, DARS2, PIH1D2, MTIF2, RIOK1, SPRYD4, ENHO, SSR4, PHKG1, MAVS, RHCG, IDH3B, TSNAX, FAM131B, DNAJC12, ENTREP3, ZNF606, LTB4R2, SUPV3L1, MACROD2, CSNK2A3, DACT2, CLN8, CSE1L, IDNK, CD3E, BACH2, STK26, GDAP1, SEPTIN3, MTAP, IPO9, SERHL2, CCR2, NUCKS1, SMPD4, DVL3, PSTPIP1, RALBP1, C6orf163, CHRNA5, C3orf38, TPTE, TNFRSF10A, CALU, CHRNB1, POLR1A, RNF44, DNALI1, SLA2, PSMF1, CMSS1, MFN1, XCL2, SMG7, TCEAL6, PRSS16, CETN2, RPA1, ODAD3, FAM241B, GTPBP8, DNAJC15, RAC2, KLHL42, GRPEL2, MARS2, RPGR, ASCC1, PEDS1, GPR161, ESCO2, TMEM108, ZSCAN20, CDC42SE1, LRRC36, DNAAF19, VPS39, PNMA2, BBOF1, ZNG1E, HIP1R, QTRT2, FBXL8, TRIB2, MPP2, LPP, MFSD11, FKBP4, FDFT1, TRIM33, STAMBP, POLB, RAB10, NUP153, MDH2, MFSD6, ACVR2A, RPP40, LRATD2, IL12RB1, TIMM17A, ATF6, NSUN2, SLC16A2, GINS1, SCN4B, CCDC170, GCC1, HMBOX1, HNMT, LYPD3, ZNF615, MCCC1, HMGB3, FLVCR2, DRAM1, KCNC3, SLC12A9, GAN, PCED1B, TANC2, GINS4, STAG3, PRCC, RNASEH1, TRIL, PLXNA4, ADIPOR1, TIMM8A, EXOSC3, CYTH4, NAV1, ADAMTS4, MT1X, PHGDH, LRP4, REPS1, NCF4, TMEM59L, EIF2B5, TRIM46, TRA2B, UTP4, RFT1, CDHR1, PUM3, FARSB, IGIP, NUCLEOLIN, MEX3A, SLC41A1, CFAP184, SAR1A, CDK4, CRCP, SP6, TRPM4, RPGRIP1, PRDX6, SKAP1, HOXD8, DNAH3, NSMCE2, SLC48A1, MAST1, IGFBP2, LGI2, EMC1, TOMM5, MATN1, SLC25A37, BBOX1, PTPN6, GTPBP10, YWHAG, TOMM6, OR51E1, TRAF3IP3, UPB1, MAP1LC3C, FAH, ANKRD27, ZNF501, MTG2, TFF3, AGAP2, PARP15, YRDC, ECEL1, NUP155, CCNY, HUNK, C11orf71, MBD5, MRPS22, GALNT14, PIK3CA, TP53RK, KCNK6, CGB7, AP5S1, ZSCAN22, HOXB6, MAP6, AMY2B, POLD2, ENC1, HCAR2, B4GALT3, RNF182, CRACD, STRIP2, GON7, SYCE1, NFE2, RUBCN, KLHL6, NOP56, ADISSP, POLR1E, RFX2, RBP4, PRXL2A, MYORG, FBLN7, GOLM1, TAGAP, B4GALNT4, RBM28, TOMM70, SNRPB, CELSR3, PFKM, PRR29, DEK, POLR1B, IL32, SNAI1, TMEM120A, GNL3L, SYNJ2, TOR1AIP2, CDKN2B, SECTM1, E2F5, MRPL3, NALCN, JMJD7-PLA2G4B, CSNK2A1, FBXO36, PPP1R1A, YEATS2, PRPF40A, LSM1, CYP2E1, GPC2, A2ML1, AP1S1, KNOP1, ST6GALNAC3, PTPN13, DNAJB13, RIMKLB, RAB15, RAB6B, ATG10, HOXA9, OPA1, EPS8L3, CFAP73, PARL, EIF1AD, GSK3A, HS3ST3B1, SMARCD2, STAT6, MIA, ZC3HC1, BEND2, RHOH, EEF1A2, SPACA9, PIP4P2, ACAD11, MMP25, CCR7, FAAP24, C19orf47, DSG2, CHD4, BPNT1, NPFFR2, HSPA9, LCP2, ISG20L2, TFB2M, MTPAP, ALDH4A1, ADH6, APBB2, GMPS, RARG, LSMEM2, SAMD3, ZMYND12, TRAF1, STPG2, BNIPL, CPZ, ICAM3, ARL6IP6, OXER1, FXYD1, CATSPERE, UBXN7, CFAP206, TTC21A, ANAPC4, TRIB3, POGK, XXYLT1, GPSM3, PKIG, LRIF1, RIT1, LSP1, SYCE2, LMTK3, ACTA1, FAM131A, C5AR2, PYGO2, ITGAX, FRRS1, TDRKH, ABLIM2, ANOS1, CPE, FNDC1, CDC42EP1, SLC5A9, CTSV, IRAG1, INHBE, ARMH1, BEX5, B9D2, ARHGAP26, TAF2, FBXO15, TSPYL1, FER, TSN, RCOR2, PTPRCAP, SMARCD3, MDH1, LGR6, MTARC1, COMMD2, TRMT6, NOCT, SSC4D, FGR, ZBTB20, PTPN22, NAA50, PITHD1, PDE12, BHLHE22, RFWD3, DYRK2, ALDH1L2, CD7, RAB37, ERI3, RNF222, SYCP2L, DHRS3, MAP2, HIBCH, GTPBP3, NMNAT1, DCTN5, POU2AF3, ACP3, DSC2, COX4I2, DNAJA3, DHRS7B, L1CAM, HLA-DQA1, DCAF13, MAD2L1BP, ASB6, MB21D2, EXOSC6, SLC27A1, ZNF688, WDR46, CARD14, PVRIG, ZNF649, HNRNPR, SLC38A1, UTP23, SNCA, ZMYM1, MYO1F, MCM10, CCDC81, NEUROG2, CCDC88B, HSPA14, ZNF69, EPHB4, ABT1, WDR70, HR, CCNJL, STAC3, ALDH8A1, KLHDC3, AHDC1, GPC3, HOXB4, TMEM14A, RET, METTL2A, RAB39B, GLIS2, R3HDM1, SEPTIN1, DNA2, RAB5IF, EXD1, HEXA, KRAS, LY9, GNA14, HECW2, GART, EIF4G1, RUMY2, ASS1, MOSPD3, PALD1, NECAB3, HEBP1, RFESD, GPR157, NIP7, IL17RD, MKNK2, TRIP4, TCP11L1, TMEM183A, CDC20B, LNP1, FAM124A, WDR54, MSH2, IGF1R, UCK2, FAM47E, PIMREG, KALRN, TMEM47, ADAMTSL5, CDK14, METAP2, GPR135, IL1RN, PDCD11, DOCK8, RNASET2, STEEP1, RIBC1, ASNS, CA3, ZSWIM1, DYNC1I2, MAPRE2, MFAP5, ZNF146, SAA1, APOL2, SEMA4F, C1QTNF4, P3H2, CPM, GMCL1, STRAP, FMO5, ODAD4, TSNAXIP1, NOTCH3, ATP6V1F, RNF145, STOML2, TNFRSF6B, PDE4D, CXCR6, FIGNL2, SKP2, FAM222A, ZDHHC9, PPIF, ATP5MC3, KLK10, UCHL5, VMAC, POLR1G, EIF4A1, POU2F3, E2F1, PGM2L1, LRRC56, TNPO3, CFAP53, HMG20B, GNGT2, ELAPOR1, LARP6, ALG12, NTMT1, ZRANB3, SLC35D4, LRRC23, CLIC2, OSCP1, FANCE, ZNF223, DENND1C, SRD5A1, GAB2, ALKBH4, DEPTOR, PRKCI, DSC3, UBXN8, ZNF707, TONSL, CELF6, PSRC1, HAUS2, TTI2, MAL, EPRS1, IPMK, ANG, KIDINS220, CYP51A1, USP39, SNX22, ITGAL, AARS2, HACL2, HOXA5, CISD3, CA2, KIFBP, SKIDA1, EPS8L1, FZD7, FERMT2, TMEM177, PTPN7, PPM1K, COXFA4L2, CABLES2, CCDC78, SSTR2, ARHGAP28, PTGDS, EXOSC2, KCTD10, UBAP1, MLLT11, EXOC4, SNAI3, RUMY4, SLC10A3, CIP2A, ARPC1A, DDX18, HOXD3, COLQ, AKR1C1, DNAAF11, INKA2, CNNM4, GNAL, OTULIN, HOXB7, HNF1A, TUBD1, EDN3, TTI1, NLRC3, CNBP, TOM1, RYK, MARCKS, BRIP1, DMWD, PXMP4, ASAH1, E2F2, RNF24, XPO7, C8orf33, LYSMD1, AKNA, OPRK1, C1orf216, AMPD3, BMX, PTPN18, LYPD1, GAREM1, PDE3B, FNDC8, LTC4S, BCKDHB, NPNT, ARPC2, IFFO1, PDCD10, TPD52, SELENOI, NTAQ1, RAC3, SIGLEC14, STON1, SLC16A1, RTKN, ACAP1, DFFA, RNF167, SAMD4B, VWA5B1, CDK2, CLEC18C, HAPLN1, RAB38, CDHR3, FBP1, CCL5, ATP6V1B2, ASAP1, GABRE, CIB2, ZYG11A, L3MBTL4, DVL2, URB2, ZNF284, ZHX3, SLC29A1, ARHGEF5, SWI5, CYRIB, CA13, RFC2, SNRPN, MAPRE1, PSIP1, KLK11, FAM217B, PSAT1, VIPR2, RAET1G, MUL1, PGR, HCAR1, CRIPTO, PLCXD1, KLF7, JUP, TNFRSF14, ZAP70, RRP36, BZW2, CD247, DYNLRB2, MRPL37, MCTP1, ADAM22, MVK, KLHL8, TM9SF4, SIGLEC15, TMEM79, EFCAB10, AKIRIN1, GOLGA7, GIT1, LTA, VASN, DDX27, STX18, POU5F1B, TDRP, CHMP7, ZNF671, GDI2, ACTL6A, TBCCD1, LAMA4, TUBB, ARHGAP22, GALNT2, MCM6, GYPC, ZMYND10, SLC35B2, WIZ, FAM117A, LST1, ZNF75D, CCSER1, ATP6V1H, SPC25, PPAT, ARL4C, MED12L, DENND6B, POLR3D, COL24A1, FASTKD5, EIF1B, CFL1, PYCARD, TM2D2, TXLNB, RPUSD3, BATF, ENTREP1, BRME1, NRTN, CIMIP5, LRRN2, MXD1, UPF2, AKAP12, SNRNP35, ERMN, ATCAY, ODAD1, RIMS3, PLEKHA2, STK35, UBE4B, PNP, RASSF1, PCDHB3, PLA2G4C, SHISA4, CELF4, TMEM229B, GPR132, LRCH3, SFRP4, AK7, CDCA2, CNOT7, CUTA, GLS2, MAGEF1, CCND2, CEP68, SLC3A2, HIVEP2, RBCK1, LCK, CATIP, ICAM2, CRYBG2, SLC7A6, CD74, ARHGDIB, PPP2R5D, PLAGL2, ZNF696, SF3A3, ARFGAP3, ECT2L, PDZD2, CTCFL, STARD4, APOBEC3G, MAK16, TRIM15, VIPR1, ZNF623, ITPA, SPEF1, SENP5, KDM5B, GPR39, MRPL13, BMP1, ZSCAN2, RASAL1, RUBCNL, RAB20, KPNA4, TMED6, CD27, UTP18, ZFAND2B, ARSI, RCL1, VDAC2, MRGBP, SLC29A2, MDC1, TAF8, LSM11, KDM1A, DOK3, BLVRA, CBS, APOLD1, VKORC1L1, ATP5IF1, RAB29, PTH2R, MED20, SAXO2, SYT11, B4GALNT3, TOMM40L, ZNF140, BICDL1, GATAD2A, GPAM, SLC45A3, METTL2B, SLC25A51, MRGPRX2, NAMPT, CD2, LRP8, TARS1, DCDC2B, DNAJB1, BOP1, CBY1, ANK1, FAM167A, CIAO1, CD3D, SACK1D, SNRPE, GTF3C2, TMEM169, ENTPD4, LRP12, RASSF5, TRA2A, YTHDF3, FGF12, CCDC88A, NDUFA11, RRN3, SDCCAG8, TTPAL, YKT6, ASH2L, IL18R1, ANKRD42, GNLY, MAN2B1, RRAD, SCN9A, C15orf61, ATAD2, C10orf95, HLA-DPB1, CNPPD1, ZNG1B, CTSE, STXBP1, FARP1, IGSF3, DNAJC10, RCSD1, ITK, JADE3, NCF1, GTF2IRD1, PPP3R1, MTHFD2, CPNE3, CFAP92, MAP2K5, HYAL3, CHRFAM7A, FKBP5, TSPYL4, ZMAT1, NAXD, ARMC2, CIMAP1B, ATP11B, OGG1, CYP26B1, SLC7A2, PLCD4, OLA1, NADK2, MYO1B, TMEM41A, LAMA5, ADA, CFAP43, GTF2E2, AGO2, DCTN6, LRRC28, SNX29, SRPK1, ZNF280C, SPATA2, REL, POLR2H, TNIP3, HIF3A, CCDC157, B4GALNT1, RFLNB, TMEM186, GGN, C7orf57, NUMB, VGF, LRRC42, ANAPC1, FGF1, CIMAP3, RTL8C, SLC7A11, SEMA3F, EOLA2, WDR53, PARVA, PPP1R13B, GTF2E1, SNX20, TBC1D20, DNAH6, AGPAT1, LETM2, FASN, ZNF343, DCLK1, EPOP, ARMC1, CTPS1, HOXB2, HCLS1, FN1, HOXB8, MUC13, NOP58, DNAJB5, XRCC2, ILF2, TMTC1, SBDS, LRRC18, IFRD1, AP3M2, MTMR9, DPF3, CENATAC, MFSD12, FUCA1, PCYOX1, SEMA4C, POLR3A, WDR5, CPNE8, SUCLG1, TBC1D8, SLC31A2, ZDHHC14, UBOX5, HEATR3, MYNN, RASD2, UBD, DNAAF1, NAT10, SMARCC1, C8orf76, RAB3GAP1, OVGP1, MBTPS2, ZNF286A, COMP, ZMYND19, HHIP, MRO, RRP15, PTPMT1, DENND2C, HOXD1, MIEF1, ARL8A, PON2, MAP3K7CL, PSMD1, MCM2, GABBR1, METTL5, HOMEZ, DNAJC19, LRRC20, POLH, CORO1A, TNKS, MED8, NUCB2, GLCE, NDST3, ZBTB11, PTPRC, ESX1, ADD2, UBXN11, RASL10B, ACER2, AFMID, DSG3, UBQLN2, ASPM, SPOCD1, TMOD4, BMP7, UPK1B, UBE2V1, BNC2, DOK5, RASAL3, PEDS1-UBE2V1, PFDN5, DLGAP4, ANKRD54, ATP2C2, ZNF575, WDR3, CYP4B1, TBL1XR1, GPR37L1, SLC25A32, TMEM185B, CHD7, SLAMF6, SLC4A5, POLR2D, ALG2, THOC5, TRMT2B, TMEM115, SDHB, PRIM2, LPIN3, CCNF, KLHL24, BAZ1B, FKBP1A, ISM1, FBN2, LDLRAD3, CLSPN, FHDC1, CEBPZ, PDGFRL, IBA57, GSAP, GATAD2B, MAL2, TUBA4A, HMGA2, PTGER2, ORC2, CHEK1, CNNM1, CFAP251, TIMM17B, NMD3, IQCE, MRPL15, FAAH, SLC25A3, KIF1A, WAS, TMPRSS3, CDIP1, CDH3, GIMAP6, OCEL1, MMP11, S100A9, ZNF581, BAALC, NAT14, ENOSF1, ZNF841, XRCC5, ZC3H8, IL3RA, FBLIM1, TRIM9, DHCR24, SLC35F3, SPDYE3, TMEM237, PSMB10, IHH, GGH, PJA1, FOXA2, TFAP4, NFKBIL1, MAPT, THEM6, ACOT7, NOS2, CDHR4, NOL10, RAB2A, ZNF250, PRPS1, ZBTB9, CCDC69, HAUS6, PCDH11X, PRR19, UNC5B, TAF11, SDHC, OXSR1, TOPORS, IL2RG, FBXL18, TIGIT, B4GALT1, CXADR, ZNF622, ASB9, MCAM, AP3M1, GZMA, HOXB3, RAD9B, DISP2, CFAP45, TRIM35, PRKDC, LSAMP, RHOBTB2, PHKA1, RPL35A, FCMR, ZNF440, DNAI7, RNMT, SYP, SEC14L4, RFC4, ABCA7, LPXN, SLC38A3, UBXN10, IGSF10, CDC25A, C6orf52, PIERCE1, EFCAB6, GIMAP7, ZRSR2, MEIS2, CTH, ANKRD13B, TCTN1, UGT8, INPP5D, ZC2HC1C, STUM, CCDC159, DHX36, CDC123, N4BP2L1, P2RY13, MGST3, TMSB15B, FCGRT, MMD2, CFAP69, DERL1, FAM219A, ZNF785, CIMIP2A, BEX2, ZXDC, DHX35, VPS33A, KLHL25, RABIF, CFAP119, CENPH, NDRG4, AADAC, MMS22L, ARHGAP45, IMMT, FLAD1, UPK1A, ERLIN2, ACTR3, PTX3, RPP14, LRRC47, VHL, RNF144A, TPT1, HMGXB3, LRPPRC, CIRBP, HSP90AB1, ZCCHC3, RAB3B, JPH1, IRAG2, LAMC1, SPN, SPATA1, PCDHGB7, TGS1, TTC31, ZNF573, GIMAP1, P2RX4, ARC, HEATR1, MYO1D, ASB2, PPP1R16B, TCOF1, KIF5C, BARD1, MRTO4, APBB1IP, STAT4, OR51E2, VCL, SLC22A4, NT5E, TMEM156, ATP2B1, FAM53C, SALL2, CKS1B, FABP5, PCBD2, SHISAL1, ZNF528, KLHDC7A, FOXJ1, SMIM12, CASK, RRAGA, ZBTB18, PSD3, ATG9A, TMEM74B, ACACB, RIMOC1, BRF2, RFC1, MTX2, PPIG, PHF11, NELFCD, PARP10, TSR1, NUP205, MLF2, BAG3, SLC39A10, PNCK, EVI2B, KCNJ12, FARSA, TTC12, NR1I3, PAM, MCOLN3, SEC24C, FZD10, SAXO4, GLS, SERINC4, RANGRF, RBPJL, NEIL2, CHRM3, GTPBP4, P2RY8, HOXD4, PLA2G4F, JADE2, RBM20, ARHGAP9, DSCC1, SMU1, CHST2, FBXO45, CAMKK1, ENOX2, IGFBP5, ZFYVE28, FHAD1, LMX1B, RPL39L, RAD1, EFNA5, CD37, JAKMIP1, TEX101, MPP4, ZNF175, IFRD2, HSD17B11, BRSK1, VSIG10L, HS6ST1, CDYL, RUMY1, USP14, MRPL4, AMY2A, SLC14A1, PPP2R3A, TFDP2, NIF3L1, CLEC10A, TMEM234, GFM1, CCL25, WFDC1, ARGFX, MRPS10, GGCX, MMADHC, SASH3, STAC2, L2HGDH, SCAMP3, PTCD2, TLCD5, VPS26C, PRR5L, PAOX, REEP4, PRKCB, IL4R, DLG5, DNAJC18, PALM2AKAP2, TOMM22, FMO3, ZDHHC1, CFP, DNAI4, DEGS1, GZMM, XPO5, ABCC5, FAM43A, RNF5, CES5A, ISY1, SRXN1, ARHGEF6, TNFRSF11B, STC1, RAPGEF4, MAFG, IFT46, PPA1, HTRA4, KLHL12, NCKAP1L, MGAT4A, RASGRP3, C8G, EPPK1, ATP8B3, COPS5, CDRT4, DTL, FLT3LG, FAM78A, UBA2, RBL1, PLAAT4, DLGAP3, CTSW, LY75, MRPS30, CASP2, LRRC46, NSFL1C, LTB, HVCN1, LAT2, UNC5CL, EPHA4, FOXP4, BTK, CHMP4A, FBXO28, ZNF578, RNF152, AOX1, DAAM2, TMEM266, PPP2R2B, ITGA7, SLC25A35, DKC1, CXXC4, BRI3, NWD1, CACNB4, KIF3C, EXO1, PELI1, CERS6, PPP3CA, DCUN1D3, NOC2L, TBX21, EIF4EBP2, MRPS12, HPDL, TSC22D2, CCT5, EPHX4, LSG1, TRPC4, SLC35F1, GPAA1, IDI1, IL16, SH3KBP1, RABEPK, RARB, RSPH1, JAML, GIMAP2, ZNF114, NKIRAS1, DNAAF8, SYNE3, SNRPC, MLPH, STOX2, MRPS23, LYPLA2, CIMIP2B, WDR43, AAK1, ODC1, RNPS1, DCUN1D1, TOX2, NAXE, GMNN, PPP2R2A, SLC30A6, MCM4, PLCB2, DCAF10, EXOSC5, ADRA2B, FKBP15, PWP2, EFHB, PLA1A, TBX5, BIN2, DSEL, POP7, CFAP298, PM20D1, TNIP1, KRT15, ERG, RNF168, HLA-DQA2, IGFBP7, SRI, INSC, TCF19, FXYD6, JOSD1, ALG3, HLA-DMA, CYSTM1, CLU, FDPS, CIC, PARD3, LRRC58, GLMP, CD79B, PHF20, GID8, SRGAP2, DTNA, IKZF1, FANCD2OS, CAMK2G, SPATA6L, RSPH10B2, SAMD8, THBS3, UBQLN4, DCAF4, PPP1R15B, SPIC, ESR1, SRPX, NDUFS2, GRK6, TMEM182, MRPL47, NT5DC3, CDRT15, CCDC40, SELPLG, RAPGEF5, CRIPTO3, CXXC5, ITGB7, NTNG1, IFT43, GJC2, ALDH1B1, RBBP5, HOXA7, ARHGAP29, CYTH1, CHRNB4, ZNF497, MOCS3, IGSF9, RNF114, TNFRSF4, DSTYK, GPR68, ANO1, TOPBP1, LSM2, ECE2, COQ4, TNFRSF18, OR2A7, GNB5, NCBP2, MED10, HLA-DOB, CDON, LRAT, PIK3C2B, THEMIS, PCOLCE2, NRSN1, UNG, CARS2, CDH2, TMEM260, ACAT2, BRIX1, CFAP74, CCT7, YWHAQ, KHK, PNO1, WFDC3, SENP3, FBXO46, MYBBP1A, ZNF669, GP2, TOGARAM2, AMY1A, RBM15, CD4, NXN, MORN1, ZBTB5, MFNG, COA3, MRAP2, EFHC1, SENP2, POM121, DGKD, PRICKLE4, AP2M1, SF3B4, TUBA8, DNAH9, WFDC6, TFRC, TUFT1, VGLL3, MRPS18A, LRRC4, HJURP, TOMM34, AP1S3, FCF1, DAAM1, CACNA2D2, HAS2, NOL9, VPS37A, CFAP410, MACF1, PRR3, SLC39A14, METTL8, SMG8, TTLL10, FOXL2NB, SPINDOC, RAET1E, ZNF543, CDKAL1, IMPDH2, SCN8A, RRS1, ARHGEF18, GLIS3, CPED1, DRC3, EPHB2, CCT4, SH2B2, CATSPERD, MRPL30, NOTCH2, NMNAT2, C2orf81, RRP1B, KIF1B, FANK1, FAT2
